Gene lists read by software from the paper's tables and supplementary files (Rummagene). Names were converted to human gene symbols, whatever the organism studied; row order is not kept.

Genes (1519): A1BG A2M A2ML1 AASDHPPT AASS ABI3BP ABRACL ACAA2 ACADM ACADS ACADSB ACE ACLY ACO1 ACO2 ACP1 ACP5 ACSL6 ACSM1 ACSS1 ACTB ACTBL2 ACTC1 ACTN1 ACTN2 ACTN4 ACTR2 ACTR3 ACY1 ADAM10 ADAM17 ADAM9 ADAMDEC1 ADAMTS13 ADAMTS17 ADAMTS4 ADAMTSL2 ADAMTSL4 ADH1A ADH1B ADH4 ADH5 ADIPOQ AFM AGA AGT AHCY AHSP AIFM1 AK1 AKAP12 AKR1A1 ALAD ALB ALCAM ALDH1A1 ALDH9A1 ALDOA ALDOB ALDOC ALOX12B ALPL ALYREF AMBP AMOT ANG ANGPT1 ANGPTL3 ANGPTL6 ANK1 ANKAR ANKRD30A ANPEP ANTXR1 ANTXR2 ANXA1 ANXA11 ANXA2 ANXA4 ANXA5 ANXA7 AOC3 AP2B1 AP2M1 APCS APEH APLP1 APLP2 APMAP APOA1 APOA2 APOA4 APOA5 APOB APOC1 APOC2 APOC3 APOD APOE APOF APOH APOL1 APOM APP ARF3 ARG1 ARHGDIA ARHGDIB ARID3A ARMH4 ARPC1B ARPC2 ARPC3 ARPC4 ARPC5 ARSA ARSG ART3 ART4 ASAH1 ASGR2 ASL ASPN ASPRV1 ASS1 ATF6 ATF6B ATIC ATOX1 ATP2A2 ATP5F1A ATP5F1B ATP5PO ATP6AP1 ATP6V1A ATRN AZGP1 AZU1 B2M B3GNT2 B3GNT8 B4GALT1 B4GALT4 B4GALT5 BASP1 BCAM BCAN BCHE BDNF BGN BHMT BID BIN2 BLMH BLVRB BMAL1 BMP1 BMP10 BOC BPGM BPIFB1 BPNT2 BRSK2 BSG BST1 BTD BTN2A1 C1QA C1QB C1QC C1QTNF3 C1QTNF5 C1R C1RL C1S C1orf56 C2 C2CD4B C2CD4D C3 C4BPA C4BPB C5 C6 C6orf120 C7 C8A C8B C8G C9 CA1 CA2 CA3 CA6 CACNA2D1 CADM1 CADM4 CALCOCO2 CALD1 CALML5 CALR CALU CAMP CAND1 CANT1 CANX CAP1 CAPN1 CAPNS1 CAPZA1 CAPZA2 CAPZB CASP14 CASP8 CAST CAT CBLL2 CBLN1 CBLN4 CCDC126 CCDC171 CCL14 CCL16 CCL5 CCN2 CCS CCT2 CCT3 CCT4 CCT6A CCT7 CD101 CD109 CD14 CD163 CD177 CD209 CD226 CD248 CD27 CD276 CD300A CD320 CD33 CD34 CD36 CD40LG CD44 CD46 CD48 CD55 CD58 CD59 CD5L CD81 CD84 CD9 CD93 CD99 CD99L2 CDH1 CDH11 CDH13 CDH17 CDH2 CDH5 CDH6 CDHR2 CDHR5 CDKL3 CDON CDSN CDV3 CEACAM1 CEACAM6 CELA3B CEMIP2 CES1 CES2 CETP CFB CFD CFH CFHR1 CFHR2 CFHR3 CFHR4 CFHR5 CFI CFL1 CFP CHAD CHGA CHGB CHI3L1 CHIT1 CHL1 CHST3 CILP CILP2 CKM CKMT2 CLC CLEC11A CLEC14A CLEC1B CLEC3B CLIC1 CLIC4 CLN5 CLPX CLSTN1 CLSTN3 CLTC CLU CMPK1 CMTM7 CNDP1 CNN2 CNP CNRIP1 CNTFR CNTN1 CNTN2 CNTN3 CNTN4 COCH COL11A2 COL12A1 COL15A1 COL18A1 COL1A1 COL1A2 COL3A1 COL5A1 COL5A2 COL6A1 COL6A2 COL6A3 COLEC10 COLEC11 COLEC12 COMP COPS6 CORO1A CORO1C COTL1 COX5A CP CPB1 CPB2 CPE CPM CPN1 CPN2 CPQ CPS1 CPVL CR1 CR2 CRELD1 CRHBP CRIP1 CRISP3 CRKL CROT CRP CRTAC1 CRYAB CRYZ CS CSF1 CSF1R CSPG4 CSRP1 CST1 CST3 CST4 CST6 CSTA CSTB CTAGE8 CTBS CTSA CTSB CTSC CTSD CTSF CTSG CTSH CTSS CTSZ CTTN CUTA CXCL12 CXCL16 CYCS CYFIP1 CYP2S1 CYRIB CZIB DAG1 DARS1 DBH DBI DBN1 DBNL DCBLD2 DCD DCHS1 DCN DCXR DDI2 DDT DECR2 DEFA3 DEFA5 DEFB1 DHRS11 DKK3 DLD DLST DMBT1 DMGDH DMKN DNAH5 DNAJB11 DNAJC3 DNER DPEP2 DPM3 DPP4 DPP7 DPT DSC1 DSC2 DSC3 DSG1 DSG2 DSP DSTN DUSP3 DYNC1H1 ECE1 ECI1 ECM1 ECM2 ECRG4 EDN3 EEF1A1 EEF1B2 EEF1D EEF2 EFEMP1 EFEMP2 EFNA1 EFNB1 EGFR EHD1 EHD3 EI24 EIF3A EIF4A1 EIF5A2 ELANE EMILIN1 EMILIN2 EMILIN3 ENDOD1 ENG ENO1 ENO2 ENO3 ENPEP ENPP1 ENPP2 ENTPD5 EPB41 EPHA1 EPHA4 EPHB4 EPSTI1 ERAP1 ERAP2 ERH ERP44 ESAM ESD ETFA EXT1 EXT2 EXTL2 EZR F10 F11 F12 F13A1 F13B F2 F5 F7 F8 F9 FABP1 FABP2 FABP3 FABP4 FABP5 FABP6 FAH FAM177A1 FAM184A FAM20A FAM20C FAM9B FAN1 FAP FASTKD4 FAT1 FBLN1 FBLN2 FBLN5 FBLN7 FBN1 FBP1 FBXL22 FCGBP FCGR2A FCGR3A FCGR3B FCGRT FCN1 FCN2 FCN3 FCRL5 FERMT3 FETUB FGA FGB FGF8 FGFBP2 FGFR1 FGFR4 FGG FGL1 FGL2 FHL1 FHOD1 FKBP1A FLG FLG2 FLNA FLNC FLT4 FMO1 FN3KRP FOLR2 FRMPD1 FSCN1 FSTL1 FSTL3 FTH1 FTL FUCA1 FUCA2 G6PD GAA GALNT10 GALNT2 GALNT5 GALNT7 GANAB GAPDH GBA1 GBE1 GCA GCLC GCLM GDA GDF2 GDI1 GDI2 GFM1 GFPT1 GFRA2 GGCT GGH GGT5 GGT7 GHR GKN1 GLA GLB1 GLDN GLG1 GLIPR2 GLO1 GLOD4 GLRX GLUD1 GLUL GM2A GMFG GMPR GNA12 GNB1 GNB2 GNPTG GNS GOLIM4 GOLM1 GOT1 GOT2 GP1BA GP2 GP5 GP6 GP9 GPC1 GPD1 GPI GPLD1 GPNMB GPT GPX1 GPX3 GRB2 GRN GSDMA GSN GSR GSS GSTM2 GSTO1 GSTP1 GUCA2A GUF1 GUSB GYPA H1-0 H1-5 H2AC20 H2BC21 H6PD HABP2 HADHB HAGH HAVCR2 HBB HBD HBG1 HBG2 HEBP1 HEBP2 HEG1 HERC1 HEXA HEXB HFE HGD HGFAC HINT1 HK3 HLA-A HLA-B HLA-C HLA-DRA HMBS HMCN1 HMCN2 HMGXB4 HNRNPA1 HNRNPA2B1 HNRNPK HP HPD HPR HPRT1 HPSE HPX HRG HRNR HS6ST3 HSD11B1 HSD17B10 HSD17B13 HSD17B4 HSP90AA1 HSP90AB1 HSP90B1 HSPA13 HSPA1L HSPA4 HSPA5 HSPA6 HSPA8 HSPA9 HSPB1 HSPB6 HSPD1 HSPG2 HTATIP2 HTRA1 HYAL1 HYOU1 ICAM1 ICAM2 ICAM3 IDE IDH1 IDH2 IDH3A IDS IFI30 IGDCC4 IGF1 IGF2 IGF2R IGFALS IGFBP1 IGFBP2 IGFBP3 IGFBP4 IGFBP5 IGFBP6 IGFBP7 IHH IL13RA1 IL17A IL18BP IL1R2 IL1RAP IL1RN IL36G IL6R IL6ST ILK IMMT ING2 INHBC INHBE INTS2 IQSEC3 ISCU ISLR ITGA1 ITGA11 ITGA2 ITGA2B ITGA5 ITGA6 ITGA7 ITGA9 ITGAM ITGB1 ITGB2 ITGB3 ITIH1 ITIH2 ITIH3 ITIH4 ITLN1 JAG1 JAG2 JUP KCTD12 KDR KHK KIT KITLG KLK11 KLK6 KLK7 KLKB1 KNG1 KPNB1 KPRP KRT1 KRT10 KRT13 KRT14 KRT15 KRT16 KRT17 KRT19 KRT2 KRT20 KRT23 KRT3 KRT31 KRT33A KRT33B KRT5 KRT6A KRT6B KRT72 KRT74 KRT76 KRT77 KRT78 KRT79 KRT8 KRT80 KRT84 KRT85 KRT9 L1CAM LALBA LAMA2 LAMA4 LAMB1 LAMB2 LAMC1 LAMP1 LAMP2 LASP1 LBP LCAT LCN1 LCN2 LCP1 LDB3 LDHA LDHB LDLR LEAP2 LECT2 LGALS1 LGALS3 LGALS3BP LGALSL LILRA1 LILRA2 LILRA3 LILRB1 LILRB2 LILRB5 LIMS1 LIPA LIPC LIPG LMAN1 LMAN2 LMNA LOC102724971 LOXL3 LPA LPAR5 LPL LRG1 LRP1 LRRC17 LRRC19 LRRC31 LRRN1 LSAMP LSP1 LSR LTA4H LTBP1 LTBP2 LTBP4 LTF LUM LXN LY6G6F LYN LYPD3 LYVE1 LYZ MACC1 MAD2L1 MADCAM1 MAN1A1 MAN1A2 MAN2A1 MAN2A2 MAN2B1 MAN2B2 MANBA MANF MANSC1 MAPK1 MAPRE1 MAPRE2 MAPRE3 MARCKS MARCO MASP1 MASP2 MB MBL2 MCAM MDGA1 MDH1 MDH2 MEGF10 MEGF8 MEGF9 MEPE MERTK MET METAP2 MFAP4 MFAP5 MGAT1 MGP MGRN1 MIF MINPP1 MLEC MMP1 MMP13 MMP19 MMP2 MMP3 MMP8 MMP9 MMRN1 MMRN2 MPO MPST MRC1 MRC2 MRI1 MSLN MSN MST1 MSTN MT1X MTAP MTHFD1 MTR MUC1 MUC5B MXRA5 MXRA8 MYH2 MYH3 MYH6 MYH7 MYH9 MYL1 MYL2 MYL6 MYLK MYOC MYOM3 N4BP2 NACA NAGA NAGLU NAGPA NAMPT NAP1L1 NAP1L4 NAPA NCAM1 NCAM2 NCAN NCCRP1 NCK2 NDST1 NDUFS1 NDUFS3 NDUFS4 NDUFV1 NEBL NEDD8 NEFM NEGR1 NELL2 NENF NEO1 NES NEXN NFASC NGF NID1 NID2 NIF3L1 NIPBL NKPD1 NLRP4 NME1 NNT NOL10 NOMO2 NOTCH1 NOTCH2 NOTCH3 NOTCH4 NOTUM NPBWR1 NPC2 NPEPPS NPW NRCAM NRGN NRP1 NRP2 NRXN3 NSFL1C NT5E NTM NTRK2 NTRK3 NTS NUCB1 NUDT2 NUP155 NUP62 NUTF2 OAF OGDH OGN OIT3 OLA1 OLFM1 OLFM2 OLFM4 OLFML3 OLR1 OMD OPLAH ORM1 ORM2 OSCAR OSMR OTUB1 P4HB PA2G4 PAAF1 PABPC3 PAM PAMR1 PAPLN PARK7 PARVB PCBP1 PCBP2 PCCA PCDH1 PCDH12 PCDH18 PCDH9 PCDHGC3 PCMT1 PCOLCE PCSK6 PCSK9 PCYOX1 PDCD1LG2 PDCD6 PDCD6IP PDE11A PDGFA PDGFB PDGFRB PDHA1 PDHB PDIA3 PDIA4 PDIA6 PDLIM1 PDLIM7 PDS5B PEAR1 PEBP1 PEBP4 PEPD PF4 PF4V1 PFN1 PGD PGK1 PGLS PGLYRP1 PGLYRP2 PGM1 PHB1 PHB2 PHOX2B PHPT1 PI16 PIANP PIGR PILRA PIP PITHD1 PKHD1L1 PKM PKP1 PLA2G15 PLA2G1B PLA2G7 PLCH1 PLD4 PLEC PLEK PLEKHA8 PLG PLS3 PLTP PLXDC1 PLXDC2 PLXNB1 PLXNB2 PLXND1 PM20D1 PMEL PNLIP PNP PODXL POF1B POMGNT1 PON1 PON3 POSTN PPBP PPIA PPIB PPIC PPIL3 PPOX PPP1CC PRAP1 PRCP PRDX1 PRDX2 PRDX5 PRDX6 PRG2 PRG3 PRKAR1B PRKCSH PRNP PROC PROCR PROS1 PROZ PRPS1 PRSS1 PRSS2 PRTN3 PSAP PSMA1 PSMA2 PSMA3 PSMA4 PSMA5 PSMA6 PSMA7 PSMB1 PSMB2 PSMB3 PSMB4 PSMB5 PSMB6 PSMB7 PSMB8 PSMC6 PSMD10 PSME1 PTGDS PTGES3 PTK7 PTMA PTPN6 PTPRB PTPRD PTPRF PTPRG PTPRJ PTPRK PTPRM PTPRS PTPRZ1 PTX3 PVR PYGL PZP QDPR QPCT QSOX1 QSOX2 RAB10 RAB11A RAB14 RAB15 RAB1A RAB27B RAB35 RAB38 RAB5B RAB6A RAB6B RAB7A RAB8A RABEP1 RAD23A RAD23B RAN RANBP1 RAP1B RARRES2 RBP4 RCN1 RECK REG1A REG3A RELN RETN RHOA RHOC RHOH RICTOR RIN2 RLN1 RNASE1 RNASE2 RNASE4 RNASET2 RNF34 RNH1 RNPEP RNPEPL1 ROBO1 ROBO4 RP2 RPL12 RPL13 RPL30 RPL37A RPLP1 RPLP2 RPS10 RPS15 RPS19 RPS2 RPS21 RPS23 RPS25 RPS5 RPS9 RPSA RSU1 RTN1 RTN4RL2 S100A11 S100A12 S100A4 S100A6 S100A7 S100A8 S100A9 S100P SAA1 SAA2 SAA4 SBSN SCG3 SCGB1A1 SCGB2A1 SCGB3A1 SDC4 SDF4 SDHA SDK1 SDK2 SELE SELENBP1 SELL SELP SEMA3A SEMA3F SEMA3G SEMA4A SEMA4C SEMA4D SEMA4G SEMA7A SEPTIN5 SERPINA1 SERPINA10 SERPINA11 SERPINA12 SERPINA3 SERPINA4 SERPINA5 SERPINA6 SERPINA7 SERPINB1 SERPINB12 SERPINB3 SERPINB7 SERPINB8 SERPINC1 SERPIND1 SERPINE1 SERPINF1 SERPINF2 SERPING1 SERPINI1 SFN SFRP4 SFTPA1 SFTPB SH3BGR SH3BGRL SH3BGRL3 SHBG SHCBP1L SHH SHISA5 SHMT1 SIAE SIGLEC14 SIL1 SIRPA SKAP2 SKP1 SLC25A11 SLC25A28 SLC25A3 SLC25A4 SLC25A5 SLC2A3 SLC38A10 SLC38A6 SLC3A2 SLC45A2 SLC4A1 SLIT1 SLITRK3 SLPI SMC2 SMIM43 SMPDL3A SMR3B SNCA SND1 SNED1 SOD1 SOD3 SORCS1 SORT1 SPARC SPARCL1 SPINK5 SPINT1 SPOCK3 SPON1 SPP1 SPP2 SPRN SPRR1B SPRR2D SPTA1 SPTB SRC SRGN SRI SSC5D ST14 ST3GAL6 ST6GAL1 ST6GALNAC1 STAB1 STATH STC2 STIM1 STIP1 STOM SUCLG1 SULF2 SUMO4 SUN3 SUSD2 SUSD5 SVEP1 TAGLN TAGLN2 TALDO1 TARBP1 TAS2R38 TAX1BP1 TBCA TCN1 TCN2 TCP1 TEK TF TFAP2D TFPI TFRC TGFB1 TGFBI TGFBR3 TGM1 TGM3 TGM4 THBS1 THBS2 THBS3 THBS4 THOP1 THSD7A THY1 TICAM1 TIE1 TIMD4 TIMP1 TIMP2 TKT TLN1 TMCC1 TMEM132A TMEM132C TMEM248 TMOD3 TMSB4X TNC TNFAIP6 TNFRSF10C TNFRSF1B TNN TNNI3 TNNT2 TNNT3 TNR TPI1 TPM1 TPM3 TPM4 TPP1 TPPP2 TPT1 TREML1 TRHDE TRIM72 TRMT2A TRPM5 TSPAN9 TTN TTR TTYH3 TUBA1B TUBA4A TUBB TUBB1 TUBB2A TUBB3 TUBB4B TUFM TWF2 TXN TXNDC5 TXNL1 TXNRD1 TYRO3 UBA1 UBA52 UBA6 UBE2L3 UBE2N UCHL3 UGP2 UMOD UPF2 UQCR10 UQCRC1 USP14 USP15 USP5 VASN VASP VAT1 VCAM1 VCAN VCL VCP VDAC1 VDAC2 VDAC3 VEGFC VGF VIM VMO1 VMP1 VNN1 VSIG4 VTN VWA8 VWF WARS1 WDR1 WDR19 WFDC12 WFDC2 XPNPEP2 XPNPEP3 XYLT2 YWHAB YWHAE YWHAG YWHAH YWHAQ YWHAZ ZBED6 ZBTB16 ZFYVE27 ZG16B ZMYM5 ZMYND15 ZNF263 ZNF648 ZSCAN18 ZYX
Column: mmc3.xlsx-c_serum_proteins-Gene_Symbol

Paper: PMC10794110
